Paper: PMC11137292
Source: Rummagene, which extracts columns of genes from supplementary tables. Genes are given as human symbols even where the study used another organism, and not in the table's order.

Column: fninf-18-1395916.nxml-Table_3-Study_name
Genes (5): F3 F7 F2 F5 ATP5PF
